Paper: PMC8970677
Gene lists read by software from the paper's tables and supplementary files (Rummagene). Names were converted to human gene symbols, whatever the organism studied; row order is not kept.

Column: jci-132-140869-s066.xlsx-Sheet1-Table_1_Affinity_Purification_Mass_Spectrometric_Analysis_of_TLR2
Caption: Supplemental table 1
Genes (40): DNAJC3 GTF2B TFRC CANX SLC25A17 VAC14 DDX28 C1QB ELOC HDDC2 CPSF1 MANF NOP56 PHKA1 DNAJC16 TLR2 DDX20 GPX8 PNO1 PXDN STT3B XPO5 NPM3 MYH10 LMAN1 CHCHD6 SRC GCDH RPP30 MAP7 CLGN DDOST CNIH4 ORMDL3 TOR3A NKAPD1 YWHAH CFAP20 HYOU1 MAN1A1
